Gene lists read by software from the paper's tables and supplementary files (Rummagene). Names were converted to human gene symbols, whatever the organism studied; row order is not kept.

Genes (21): AASS ACTA2 ADAMTS10 ADAMTS17 ADAMTSL4 ASPH B3GLCT CBS COL18A1 COL3A1 COL4A1 COL4A5 COL5A1 COL5A2 CPAMD8 CRYGS CYP1B1 FBN1 FBN2 FLNA FOXC1
Column: iovs-66-3-23_s002.pdf-0-Gene

Genes (20): FOXE3 ITPR1 LTBP2 MOCS1 MOCS2 PAX6 PITX2 PITX3 PXDN SLC16A12 SMAD2 SMAD3 SMAD4 SUOX TGFB2 TGFB3 TGFBR1 TGFBR2 VSX2 WRAP73
Column: iovs-66-3-23_s002.pdf-0-Gene_1

Paper: PMC11905578
